Paper: PMC3732788
Gene lists read by software from the paper's tables and supplementary files (Rummagene). Names were converted to human gene symbols, whatever the organism studied; row order is not kept.

Column: cge0084-0160.nxml--Nearby_gene_s
Caption: 27, LIPC 28, VEGFA 29, COL10A1 29, TNFRSF10A 30, and APOE 31–33 with AMD (**Table 1**)  Summary of age-related macular degeneration AMD associated genes/loci as of April 2013aABCA4ADAMTS9APOEARMS2/HTRA1B3GALTLC2/CFBC3CETPCFHCFHR1/CFHR3CFICOL8A1/FILIP1LFBLN5FRK/COL10A1IER3-DDR1LIPCRAD51BREST-C4orf14-POLR2B-IGFBP7SLC16A8TGFBR1TIMP3TNFRSF10ATNXB-FKBPL-NOTCH4VEGFA
Genes (16): ABCA4, ADAMTS9, APOE, B3GLCT, C3, CETP, CFH, CFI, FBLN5, LIPC, RAD51B, SLC16A8, TGFBR1, TIMP3, TNFRSF10A, VEGFA
